Paper: PMC6685053
Gene lists read by software from the paper's tables and supplementary files (Rummagene). Names were converted to human gene symbols, whatever the organism studied; row order is not kept.

Column: bsr-39-bsr20191124.nxml--Gene_symbol
Caption: white coloured genes. The top ten genes significantly up- and down-regulated are listed in **Table 1**  The top ten down-regulated and up-regulated proteins identified by Affymatrix Human GeneChip analysisRAP1ACFL2DGCR2EIF3CEIF3CLMALLWASF2PI16SGCBMAGED1SNORA6ZNF542PDKK1TUFT1ADAMTS1THBS1ADAMTS5CTGFANKRD1CYR61
Genes (18): ADAMTS1, ADAMTS5, ANKRD1, CCN1, CCN2, CFL2, DGCR2, DKK1, EIF3C, EIF3CL, MAGED1, MALL, PI16, RAP1A, SGCB, THBS1, TUFT1, WASF2
